Paper: PMC9974745
Gene lists read by software from the paper's tables and supplementary files (Rummagene). Names were converted to human gene symbols, whatever the organism studied; row order is not kept.

Column: v1.xml-Table_1-Closest_gene
Genes (24): ABCA7, ACE, ADAM10, ADAMTS1, BIN1, CASS4, CD2AP, CLU, CR1, ECHDC3, EPHA1, FERMT2, INPP5D, IQCK, MS4A2, NYAP1, OARD1, PICALM, PTK2B, SLC24A4, SORL1, SPI1, TREM2, WWOX
